Paper: PMC12406720
Gene lists read by software from the paper's tables and supplementary files (Rummagene). Names were converted to human gene symbols, whatever the organism studied; row order is not kept.

Column: jciinsight-10-191347-s183.xlsx-Fig_5D-Unnamed_1; jciinsight-10-191347-s183.xlsx-Fig_5F-Unnamed_1; jciinsight-10-191347-s183.xlsx-Fig_6C-Unnamed_1
Genes (5): GRIA1, GRIA2, GRIN1, GRIN2A, GRIN2B
